Paper: PMC12259725
Gene lists read by software from the paper's tables and supplementary files (Rummagene). Names were converted to human gene symbols, whatever the organism studied; row order is not kept.

Column: 12094_2025_3869_MOESM1_ESM.docx-3-Unnamed_0
Genes (38): CCL1, CCL13, CCL15, CCL17, CCL2, CCL27, CCL7, CCL8, CHI3L1, CXCL10, CXCL11, CXCL5, EPO, FLT3LG, IL10, IL13, IL15, IL17A, IL17B, IL17C, IL17D, IL17F, IL18, IL2, IL22, IL27, IL3, IL31, IL4, IL5, IL6, IL7, IL9, MIF, TNFSF10, TPO, TSLP, VEGFA
